Paper: PMC5382297
Gene lists read by software from the paper's tables and supplementary files (Rummagene). Names were converted to human gene symbols, whatever the organism studied; row order is not kept.

Column: fnins-11-00191.nxml--Gene
Caption: In this experiment, we employed MixGE and KMM (Ge et al., **2**)  Results of testing mixed effect model for gene-environment interaction (MixGE) with hippocampal volume as phenotypeABCA7BIN1CASS4CD2APCD33CELF1CLUCR1DSG2EPHA1FERMT2HLA-DRB5INPP5DMEF2CMS4A6APICALMPTK2BRESTSLC24A4SORL1ZCWPW1
Genes (21): ABCA7, BIN1, CASS4, CD2AP, CD33, CELF1, CLU, CR1, DSG2, EPHA1, FERMT2, HLA-DRB5, INPP5D, MEF2C, MS4A6A, PICALM, PTK2B, REST, SLC24A4, SORL1, ZCWPW1
